Paper: PMC7581429
Gene lists read by software from the paper's tables and supplementary files (Rummagene). Names were converted to human gene symbols, whatever the organism studied; row order is not kept.

Column: elife-59554.nxml--Gene
Caption: 1. Ten genes harboring compound heterozygous (7), hemizygous (2), or homozygous (1) recessive variants (**Table 1**)  Recessive Variants Identified in 10 Candidate GenesHSPG2missensepromoterSLC9A1ENCODE TFBSAPOBLRP2SDHDPRTGmicroRNA Binding SiteHN1SIK1ELF4HS6ST2
Genes (10): APOB, ELF4, HS6ST2, HSPG2, JPT1, LRP2, PRTG, SDHD, SIK1, SLC9A1

Column: elife-59554-supp1.xlsx-Overlapped_D25_DETs-gene_short_name
Caption: revealed 5104 differentially expressed transcripts (DETs) in d25 differentiated samples between proband vs. mother/father (**Supplementary file 1**)  Differentially expressed genes between proband and parental 25 day old iPSC-derived cardiomyocytes
Genes (1277): A2M, AADACL3, AATF, ABCA1, ABCE1, ABCF1, ABCF2, ACAT1, ACLY, ACOT7, ACSL4, ACTA2, ACTBL2, ACTG2, ACTL8, ACTN1, ACTN4, ACTR1A, ACTR2, ADAM19, ADAMTS6, ADAMTS8, ADCY4, ADGRG6, ADGRL4, ADI1, ADISSP, ADK, ADM, AFAP1, AGPS, AHCTF1, AHCY, AHSA1, AICDA, AIFM1, AK2, AKAP12, AKT1S1, ALDH1A3, ALDH1B1, ALDH1L1, ALDOA, ALG3, ALK, ALYREF, AMD1, AMMECR1, ANAPC1, ANGPT4, ANKH, ANKRD1, ANKRD33B, ANKRD40, ANKRD52, ANXA1, ANXA10, ANXA2, ANXA5, AP2S1, AP4E1, APCDD1L, ARF4, ARHGAP18, ARHGAP23, ARHGAP36, ARHGDIA, ARHGEF15, ARID3A, ARL15, ARMC3, ARNT2, ARPC1B, ARPC2, ARPC3, ARPC5, ARPC5L, ARSJ, ASCC2, ASCC3, ASS1, ASXL2, ATAD3A, ATAD3B, ATIC, ATP2A2, ATP5F1A, ATP5MC1, ATP5MC3, ATP5ME, ATP5PB, ATP6V0D1, ATP6V0E1, ATP6V1C1, ATP6V1E1, AVPI1, AZGP1, BAG3, BAZ1A, BCAP31, BCAR1, BCAT1, BCCIP, BCHE, BCL2A1, BDNF, BECN1, BGN, BHLHE40, BHLHE41, BMPER, BMS1, BOP1, BTF3, BTK, BZW1, BZW2, C11orf24, C12orf75, C2CD4A, C3, C3AR1, C3orf80, CABCOCO1, CACNA2D1, CALB2, CALCRL, CALM1, CALM2, CAMK1G, CANX, CAP1, CAPN5, CAPNS1, CAPSL, CAPZA1, CAPZB, CARD11, CATIP, CAV1, CAVIN1, CBFB, CBLN2, CBS, CCDC170, CCDC3, CCDC80, CCDC85B, CCDC86, CCDC9B, CCKBR, CCL2, CCL7, CCN1, CCN4, CCNE1, CCR7, CCT3, CCT4, CCT5, CCT7, CCT8, CD109, CD164L2, CD248, CD34, CD36, CD53, CD70, CDC123, CDC25A, CDC42EP1, CDC6, CDH10, CDH5, CDK12, CDK6, CDK7, CDKN1A, CDKN2A, CDKN2B, CDO1, CDV3, CEACAM1, CFAP299, CFAP43, CFAP52, CFAP77, CFAP91, CFH, CFI, CFL1, CHCHD2, CHGB, CHRDL1, CHRDL2, CHST2, CHSY1, CIBAR2, CILP, CIMIP1, CKB, CLDN14, CLDN3, CLDN5, CLEC3A, CLEC4E, CLIC4, CLIC6, CLPP, CLPTM1L, CLTA, CLTC, CLXN, CMKLR1, CNIH3, CNN1, CNN2, CNTN1, CNTNAP2, COA4, COA7, COL12A1, COL22A1, COL2A1, COL4A6, COLGALT1, COQ10B, CORO1C, COTL1, COX7B, CPA4, CPNE7, CPPED1, CRABP1, CRH, CRHBP, CRIM1, CRK, CRYM, CSE1L, CSRNP1, CSRP1, CTSE, CXCL1, CXCL14, CXCL5, CXCL6, CXCL8, CYC1, CYCS, CYP11A1, CYP1B1, CYP27A1, CYP39A1, CYP3A43, CYTL1, DAZAP1, DBN1, DCAF13, DCBLD2, DCDC2, DCSTAMP, DCTPP1, DCUN1D5, DCX, DDIT4, DDX10, DDX18, DDX21, DDX27, DDX39A, DDX46, DDX49, DEGS1, DESI1, DHX36, DHX37, DHX9, DIO2, DIO3, DKC1, DLC1, DLK1, DMD, DMRTC1, DNAH6, DNAJA1, DNAJB11, DNAJC11, DNAJC8, DNASE1L3, DNTTIP2, DPH3, DPP9, DRAM1, DRC1, DRP2, DSEL, DSTN, DUSP1, DUSP2, DYNC1H1, DYSF, E2F3, EBNA1BP2, ECE2, ECHS1, ECPAS, ECSCR, EDIL3, EEF1B2, EEF2K, EEF2KMT, EFHD2, EFTUD2, EGR2, EHD1, EHD3, EI24, EIF2B3, EIF2S1, EIF2S2, EIF2S3, EIF3A, EIF3B, EIF3E, EIF3H, EIF3I, EIF3J, EIF3M, EIF4A3, EIF4E, EIF4G2, EIF5A, EIF5AL1, EIF5B, EIF6, ELAC2, ELOA, ELOF1, ELOVL1, EMC7, ENAH, ENC1, ENG, ENO1, ENPP2, ENPP5, EPHA3, EPHA5, EPRS1, ERG, ERRFI1, ESX1, ETF1, ETFA, EXO1, EXT1, F13A1, F2R, F2RL2, FABP5, FABP6, FAM107A, FAM110D, FAM124B, FAM181B, FAM20C, FAM216B, FAM43A, FAM78A, FAM81B, FAP, FARSA, FARSB, FASN, FASTKD4, FAT4, FBLN2, FBLN7, FBN1, FBN3, FBXL18, FCER1G, FCF1, FCN3, FEM1A, FERMT2, FEZF2, FGF5, FGF9, FGFR2, FH, FHDC1, FHL2, FHOD1, FIBP, FKBP4, FLG, FLI1, FLNB, FNDC1, FOSL1, FOXC1, FOXC2, FOXD1, FREM2, FRMD6, FRMD8, FSIP2, FSTL3, FTSJ1, FUS, FYB1, G3BP1, G6PD, GABRA2, GAL, GALNT13, GALNT2, GAR1, GAS2L2, GASK1B, GATA2, GATAD2A, GBA1, GCG, GCN1, GDF15, GDI2, GEM, GEMIN5, GFM1, GFUS, GHITM, GIMAP6, GIMAP7, GINS4, GKN1, GLIPR1, GLIPR2, GLO1, GLP2R, GLRX3, GLYATL1, GNA12, GNL2, GNL3, GNL3L, GNPNAT1, GOT2, GPATCH4, GPI, GPM6A, GPR50, GPT2, GRB2, GREM1, GREM2, GRPEL1, GSDMC, GSPT1, GTF2F2, GTF3A, GTF3C6, GTPBP4, GYPC, GYS1, H1-0, H2AZ1, H2BC12, HBEGF, HCN1, HCN2, HEATR1, HEATR3, HECW2, HEG1, HGH1, HMOX1, HNRNPAB, HNRNPF, HNRNPK, HNRNPM, HPS5, HPSE, HRH1, HRNR, HS3ST3B1, HSD17B10, HSD17B6, HSD3B1, HSD3B2, HSP90AB1, HSPA4, HSPA5, HSPA8, HSPA9, HSPB1, HSPB3, HSPB8, HSPD1, HSPH1, HTR1E, HTR2C, HTR7, HYOU1, ICMT, IDH3A, IFI16, IFIH1, IGDCC3, IGF2R, IGFBP4, IGFBP5, IL11, IL12A, IL13RA1, IL1B, IL27RA, IL2RB, IL33R, IL5RA, IL6, IMP4, IMPDH1, INHBA, INSYN2B, IPO5, IPO7, IQGAP2, IRS1, IRX1, IRX2, ITGA11, ITGA3, ITGA4, ITGA5, ITGB1, ITGB3, ITK, ITPA, ITPRIPL2, JPT1, JUNB, KARS1, KCNE3, KCNE4, KCNE5, KCNK2, KCTD10, KCTD16, KCTD5, KCTD8, KHDRBS2, KIF19, KITLG, KLF16, KLF6, KLHL18, KLHL21, KPNA2, KPNA3, KPNB1, KRR1, KRT5, KRT79, LAMC3, LAMP1, LAP3, LAPTM4B, LARP1, LARS1, LDHB, LEO1, LETM1, LGALS1, LGMN, LHX5, LIF, LIMA1, LIPG, LIX1, LMO3, LMX1A, LOX, LOXL2, LOXL4, LRP12, LRPPRC, LRRC10B, LRRC15, LRRC59, LRRC8B, LRRN1, LSG1, LSM12, LTBP2, LTV1, LUZP1, LXN, LYAR, LYL1, LYN, LYPLA1, LYZ, LZTS1, MAK16, MAOB, MAP1A, MAP1LC3B, MAP2K3, MAP3K19, MAP3K7CL, MAP4, MAP4K4, MAP7D1, MAPKAP1, MAPRE1, MARCKS, MARS2, MAT2A, MATK, MBNL1, MCCC2, MCM10, MCM3, MCM4, MDH2, MDM2, MDN1, ME1, MED13, METAP2, METTL8, MFN2, MFSD1, MGLL, MICAL2, MLF2, MLKL, MLPH, MMP12, MMP13, MMP16, MMP8, MMRN1, MMRN2, MPHOSPH6, MPV17L2, MRFAP1, MRPL15, MRPL4, MRPS12, MRPS15, MRPS23, MRPS35, MSN, MT2A, MTAP, MTCH2, MTHFD1, MTMR6, MTREX, MYBBP1A, MYBL2, MYC, MYCT1, MYDGF, MYH7, MYH9, MYL12A, MYL12B, MYL9, MYO10, MYO1B, MYOF, NAA15, NAA25, NAA50, NACC1, NACC2, NAPA, NARS1, NCBP1, NCLN, NCOA4, NCOA7, NCOR2, NCS1, NDC1, NDNF, NDP, NDST1, NDUFA12, NDUFA9, NDUFAB1, NDUFAF4, NDUFB2, NDUFB9, NDUFS5, NEFH, NEFM, NET1, NETO2, NFIC, NFIX, NFKB1, NHP2, NIBAN2, NID1, NIPA2, NKD1, NKX2-5, NOC2L, NOC3L, NOL10, NOL11, NOL6, NOL8, NOL9, NOLC1, NOMO1, NOMO2, NOMO3, NOP10, NOP14, NOP58, NPLOC4, NPM1, NPPB, NR1H4, NR3C2, NRGN, NRROS, NSUN2, NT5E, NTRK2, NTS, NUCLEOLIN, NUP188, NUP98, NUPR1, NUS1, NXF3, OAF, OAZ1, OCA2, ODAD1, ODAPH, ODC1, OLFML2A, OR2W3, OR8S1, OSMR, OVOL1, P4HA3, PABPC4, PAK1IP1, PAPOLA, PAPPA, PARK7, PAX1, PCDH9, PCNX1, PCP4, PCSK2, PDCD1LG2, PDCD5, PDCL3, PDE10A, PDE12, PDGFA, PDIA3, PDIA4, PDIA6, PDLIM3, PDLIM7, PECAM1, PEG10, PFAS, PFDN1, PFKP, PFN1, PGAM1, PGF, PGK1, PHB1, PHLDA1, PHLDA2, PHLDA3, PI16, PI4K2A, PICALM, PIEZO1, PITPNB, PKM, PLA2G2F, PLA2G4A, PLAC8, PLAU, PLAUR, PLBD2, PLIN3, PLK2, PLS3, PLVAP, PLXND1, PMEL, PMEPA1, PMP22, PMPCA, PNP, POLE3, POLR2A, POLR2E, POLR3A, POLR3K, POMP, POP1, POP7, PPA1, PPARGC1B, PPIA, PPIB, PPIF, PPIL1, PPM1F, PPP1R14B, PPP1R15B, PPP1R1A, PPP1R42, PPP2CA, PPP2R2A, PPP3R1, PPRC1, PPTC7, PPY, PRAG1, PRDX1, PRDX4, PREB, PRKDC, PRMT5, PROCR, PRPF19, PRPS2, PRR13, PRRC2C, PRRX1, PRRX2, PRSS23, PRTG, PSMA1, PSMA2, PSMA4, PSMA5, PSMA6, PSMA7, PSMB1, PSMB2, PSMB4, PSMC1, PSMC3, PSMD1, PSMD12, PSMD14, PSMD2, PSMD3, PSMD8, PSMD9, PSPC1, PTDSS1, PTGES, PTGFR, PTGFRN, PTGIR, PTGS2, PTHLH, PTP4A1, PTPRC, PTPRN, PTPRN2, PTPRT, PTTG1IP, PUM3, PUS1, PUS7, PVR, PWP1, PXDN, PYCR3, RAB10, RAB31, RAB32, RAB35, RAB7A, RACK1, RAD23B, RAI14, RALBP1, RAN, RANBP1, RANBP2, RAP1B, RARS1, RASA3, RBM19, RBM3, RCAN1, RCL1, RCOR1, RGS2, RGS22, RGS7BP, RHOC, RHOJ, RIN3, RNF41, RNGTT, ROPN1L, RPF2, RPL10A, RPL11, RPL12, RPL14, RPL18A, RPL19, RPL22L1, RPL23A, RPL24, RPL27A, RPL29, RPL34, RPL35, RPL35A, RPL38, RPL6, RPL7, RPL7L1, RPL8, RPLP1, RPN1, RPN2, RPS12, RPS13, RPS17, RPS18, RPS19BP1, RPS2, RPS21, RPS23, RPS26, RPS27L, RPS29, RPS3, RPS4X, RPS9, RPTOR, RPUSD1, RRM2, RRN3, RRP1, RRP1B, RRP9, RSL1D1, RSL24D1, RSPH1, RSU1, RTCB, RTL1, RTN4, RUNX1, RUSC2, RUVBL1, S100A11, S100A16, S100A9, SACS, SAMSN1, SATB1, SBDS, SCARB1, SCFD2, SCG2, SCN9A, SDAD1, SDF2L1, SDHB, SDK2, SEC61A1, SEH1L, SELE, SELENOI, SELENOT, SELL, SELP, SEMA7A, SERBP1, SERPINE1, SERPINE2, SERPINH1, SESN2, SETD7, SF3B3, SF3B5, SFPQ, SGK1, SGTA, SH2B3, SH3D19, SH3GL1, SH3PXD2B, SHE, SIGMAR1, SIK1, SLAMF7, SLC12A8, SLC16A1, SLC20A1, SLC25A17, SLC25A32, SLC25A5, SLC27A4, SLC27A6, SLC2A6, SLC35C1, SLC35F2, SLC35F6, SLC38A12, SLC38A2, SLC38A5, SLC38A7, SLC39A12, SLC39A14, SLC3A2, SLC46A3, SLC4A10, SLC4A2, SLC52A2, SLC6A4, SLC7A1, SLC7A11, SLC7A2, SLC7A5, SLC7A8, SLC9A1, SLITRK1, SMIM12, SNAI1, SNRPB, SNRPC, SNRPD1, SNRPD2, SNRPF, SNRPG, SNTG1, SNU13, SNX2, SNX5, SOCS3, SORD, SOX18, SOX7, SP6, SPAG6, SPARCL1, SPATA31E1, SPDL1, SPOCD1, SPSB4, SPTBN1, SREBF1, SRGN, SRPRA, SRPRB, SRPX, SRPX2, SRXN1, SSB, SSH1, SSR3, ST6GAL1, ST6GAL2, STARD7, STAT3, STC2, STEAP3, STING1, STIP1, STK17B, STOML3, STRAP, STXBP5L, SUCNR1, SUGCT, SURF6, SUSD2, SYNCRIP, SYNJ2, SYNPO, SYT12, SYT13, SZRD1, TACC1, TAF13, TAL1, TAP2, TARS1, TBX3, TCEAL2, TCL1B, TCOF1, TCP1, TDG, TDO2, TEKT1, TEKT4, TENT5A, TES, TFB2M, TFPI2, TFRC, TGFBI, TGFBR2, TGOLN2, THBS1, THBS2, THEM6, THOP1, THSD1, THSD7B, THY1, TICAM1, TIE1, TIGAR, TIMCC, TIMM17A, TIMM21, TIMM50, TIMP1, TIMP3, TKT, TLN1, TLNRD1, TLR4, TM4SF1, TMEM109, TMEM165, TMEM171, TMEM181, TMEM250, TMEM255A, TMEM33, TMEM87B, TMPRSS11E, TMSB10, TMX1, TMX3, TMX4, TNC, TNFAIP2, TNFAIP6, TNFRSF10B, TNFRSF10D, TNFRSF11B, TNFRSF12A, TNFSF8, TNFSF9, TNIP3, TOMM22, TOMM5, TOP1, TP53, TPM2, TPM3, TPM4, TRAP1, TRIAP1, TRIM49, TRIM58, TRIO, TRIP12, TRMT10C, TRPV2, TSLIG3A, TSLP, TSN, TSPO, TSR1, TTC27, TTLL12, TTR, TUBB6, TWF1, TWF2, TXN, TXNDC9, TXNL4A, TXNRD1, UACA, UAP1, UBA52, UBASH3B, UBE2G1, UBE2K, UBE2L3, UBE3C, UBP1, UBXN10, UCHL1, UGCG, UGGT1, UHRF1, UQCR11, UQCRFS1, URB1, USB1, USP10, USP14, USP15, USP36, UTP11, UTP14A, UTP15, UTP20, UTP3, UTP4, UTP6, VAMP3, VASP, VAT1L, VCL, VCP, VDAC1, VEGFC, VPS18, VWA3A, VWA3B, WARS1, WDR1, WDR3, WDR36, WDR4, WDR43, WDR46, WDR74, WDR75, WFDC2, WFIKKN2, XPO5, XPO6, XRCC4, XRCC6, XRN2, YBX1, YBX3, YDJC, YIF1B, YKT6, YWHAG, YWHAH, ZBBX, ZC3H12A, ZC3H15, ZC3HAV1, ZCCHC12, ZDBF2, ZDHHC5, ZMAT3, ZMPSTE24, ZMYND10, ZNF146, ZNF558, ZNF697, ZYX

Column: elife-59554-supp3.xlsx-Sheet1-Supplemental_Table_3_Recessive_and_dominant_genotypes_identified_in_index_case
Caption: or expression, yielding 114 variants in 61 genes (Figure 2, Figure 2—figure supplement 1,, **Supplementary file 3**)  Recessive and dominant genotypes identified in index case
Genes (57): ABL1, ABL2, ADCY10, AKAP4, ALG1L2, ALG9, ANO7, APOB, ARMCX4, ARRDC2, BNC1, CACNB3, CFH, CLCN4, CNTNAP3B, CSTF2, DDX11, DDX50, DENND2C, ELF4, ENOX2, FDXACB1, FRG2, FSIP2, HACL1, HS6ST2, HSPG2, IL20RA, JPT1, KANSL1L, KRI1, KRT80, LRP2, METTL6, MGA, MMP8, MYCBPAP, MYOM1, NAXD, NDRG4, NRN1L, OR6P1, PCDH11X, POLR2M, PREX2, PRTG, RAP2C, RTL3, SAGE1, SDHD, SIK1, SLC9A1, SMARCAD1, SPOCD1, THAP9, TSHZ2, ZNF467

Column: elife-59554-supp5.xlsx-Sheet1-Unnamed_5
Caption: five genes and their first neighbors (as genetic and protein-protein interactions, BioGRID) (Figure 4A; **Supplementary file 5**)  Interactome of prioritized HLHS candidate genes
Genes (7): APOB, HS6ST2, HSPG2, JPT1, LRP2, SLC9A1, TP53

Column: elife-59554-supp5.xlsx-Sheet1-Unnamed_6
Caption: five genes and their first neighbors (as genetic and protein-protein interactions, BioGRID) (Figure 4A; **Supplementary file 5**)  Interactome of prioritized HLHS candidate genes
Genes (5): AKT1, CDKN1A, FZD10, PTCH1, SHH

Column: elife-59554-supp4.xlsx-Overlapped_D0_DETs-gene_short_name
Caption: by cross-referencing these candidate genes with 3,816 DETs identified in undifferentiated iPSC at d0 (**Supplementary file 4**)  Differentially expressed genes between proband and parental 0 day old iPSCs
Genes (872): AACS, AAMP, AASS, ABCA1, ABCG2, ACAN, ACTA1, ACTC1, ACTG2, ACTN3, ACTN4, ADAMTS10, ADAMTS19, ADAMTS4, ADCY2, ADCY3, ADCY5, ADCY8, ADPGK, ADRA2A, AFP, AGRN, AHCY, AHR, AIG1, AK3, AKIRIN1, AKR1B1, ALDH18A1, ALDH1B1, ALG5, ALG8, ALKBH3, ANK1, ANKRD33B, ANP32B, ANXA2, ANXA3, AP1M2, APH1B, ARHGEF19, ARHGEF35, ARSB, ASB2, ASCL1, ASMTL, ATAD2, ATF6, ATG101, ATP1A1, ATP1A3, ATP1B1, ATP1B2, ATP1B3, ATP2A2, ATP5MC1, ATP6V0E1, ATP6V1E1, AZIN1, B3GNT2, B4GALT4, B4GALT5, BAMBI, BASP1, BBS9, BCAP31, BCAR1, BCL11B, BCL9L, BID, BMP2, BMP4, BMP5, BPNT2, BRCA2, BRI3BP, C11orf24, C1orf94, C2orf81, C3, CA2, CACNB4, CACNG4, CALCR, CALD1, CAP1, CARD11, CASP10, CASP3, CAV1, CAVIN1, CBR1, CCDC86, CCDC88C, CCN1, CCN2, CCNC, CCNE1, CCNT1, CD177, CD248, CD276, CD55, CDC16, CDC42BPA, CDC42EP1, CDC50A, CDC50B, CDCA5, CDCP1, CDH1, CDH3, CDIP1, CDIPT, CDK6, CDK7, CDR2, CDS1, CERS2, CERS4, CFTR, CGAS, CGN, CHCHD2, CHPF, CHST10, CHST4, CKAP4, CKB, CLCN4, CLDN4, CLDN7, CLIC1, CLIP2, CLK1, CLK4, CLN8, CLPP, CLPTM1L, CNDP2, CNIH1, CNN1, CNPY1, COBL, COL11A1, COL18A1, COL1A1, COL1A2, COL26A1, COL6A3, COL9A3, CORO2A, COTL1, CPO, CR2, CREB3L1, CREB5, CREG1, CRELD2, CRIPTO, CRIPTO3, CRISPLD1, CRTAP, CSDC2, CSRNP1, CSRNP3, CST1, CST4, CTSD, CTSH, CTTN, CX3CL1, CXCL12, CXCL5, CXCR2, CYB561, CYB5A, CYB5R1, CYBRD1, CYC1, CYCS, CYP1B1, CYP2S1, CYTL1, DAG1, DAGLA, DBNDD1, DCTPP1, DCUN1D5, DDR2, DDX21, DDX24, DDX3Y, DEGS1, DERL1, DHCR24, DHCR7, DHRS3, DHX37, DKC1, DKK3, DLC1, DNAJB11, DNAJB12, DNAJC15, DNER, DNMT3B, DNTTIP2, DOCK2, DPEP3, DPPA5, DSG2, DSP, DTNA, DUSP2, DUSP3, DUSP6, EBNA1BP2, EBPL, EDARADD, EDIL3, EDN1, EDNRB, EEF2K, EFCC1, EGLN3, EI24, EIF1AY, EIF2AK4, EIF3M, EIF4A3, EIF4EBP1, ELL2, ELOA, ELOF1, ELOVL4, ELOVL6, EMD, EMILIN1, EMP2, EN1, EN2, ENTREP1, EPB41L4B, EPCAM, EPHA2, EPHB3, EPHX1, EPSTI1, ERVMER34-1, ESRP1, ESRP2, ETF1, EVPL, EZR, F11R, F3, FABP5, FADS3, FAM107B, FAM110C, FAM217B, FAM3C, FASTKD4, FAXC, FBLN5, FBXL3, FBXO43, FGF19, FGF2, FGFR4, FGFRL1, FHDC1, FHL2, FLNB, FLNC, FOXD3, FOXL2NB, FOXO4, FRAT2, FUCA2, FZD10, FZD4, G6PC3, GABBR2, GABRP, GADD45G, GAL, GALNT1, GALNT14, GALNT18, GALNT3, GAS7, GATAD2A, GBX2, GCLC, GCNT4, GDE1, GDF7, GFPT2, GGH, GINS4, GLDC, GNL2, GNPDA1, GOLM1, GPAT4, GPC3, GPC4, GPD2, GPHRA, GPR37, GPR50, GPRC5B, GPT2, GRB7, GRIK3, GRIN2A, GRM4, GTPBP4, HACD1, HERC5, HHLA2, HIGD1A, HLA-DOA, HLA-DRA, HLX, HM13, HMOX1, HMX2, HOXA1, HOXB2, HPDL, HS6ST1, HS6ST2, HSD17B12, HSPA5, HTR2C, ICA1, ID1, IFFO2, IFITM3, IGFBP2, IGFBP4, IGFBP5, IGSF21, IGSF8, IL2RB, IL34, INHBB, INSM1, INSR, INSYN1, IQGAP1, IQSEC3, IRF2BP2, IRX1, IRX5, ITGA6, ITGB1, ITGB5, ITGB8, ITIH5, ITM2A, ITM2B, ITM2C, ITPA, ITPR2, ITPR3, IZUMO2, JAGN1, JPT1, JUNB, KBTBD8, KCNA1, KCNJ6, KCNK5, KCNMB1, KDELR2, KDM6B, KIAA2013, KIF5C, KLF16, KLF5, KLHDC7A, KLHL21, KLHL28, KLK6, KLKB1, KRT19, L1CAM, LAGE3, LAMB2, LAMC2, LAPTM4B, LARP7, LASP1, LAYN, LBH, LCK, LCP1, LEMD1, LIMCH1, LIMS2, LIPA, LIX1L, LMAN1, LMAN2, LONP1, LOXL2, LPCAT1, LPCAT3, LRAT, LRFN4, LRGUK, LRIG3, LRP12, LRP5, LRPAP1, LRRC2, LRRC8A, LRRC8B, LRRC8D, LRRFIP1, LRRTM3, LSR, LYAR, MAFK, MAL2, MAP3K8, MARVELD3, MAT1A, MAT2A, MB21D2, MBOAT1, MCAM, MCM5, MCM6, MCOLN3, MED22, MEIS2, MEIS3, MEPCE, METTL13, MFAP2, MGAT1, MGAT2, MGAT3, MGST1, MIXL1, MLPH, MME, MMP15, MMP16, MMP24, MMRN1, MN1, MPP1, MPPED2, MRPL15, MRPL4, MRS2, MSTO1, MT1X, MTRR, MUC16, MX1, MX2, MXRA8, MYADM, MYBBP1A, MYBL2, MYC, MYCN, MYDGF, MYL12B, MYL9, NAB2, NCLN, NDC1, NDST1, NDUFS5, NECTIN2, NEDD9, NELL2, NFE2L1, NID1, NIPA2, NIPAL1, NLRP2, NMRK2, NMU, NOL6, NOMO1, NOMO2, NOMO3, NOP10, NOP58, NPTX2, NR2F1, NRG4, NRK, NRROS, NSG1, NT5C2, NT5C3A, NTNG1, NTRK2, NUAK1, NUP210, NUS1, NXPH2, OLFML3, OLIG3, OR5H6, ORAI1, OSBPL10, PABPC3, PAH, PAK1IP1, PAPSS1, PATJ, PCDH18, PCSK5, PDCD1, PDCD11, PDGFB, PDGFRA, PDGFRB, PDIA5, PDLIM1, PDP1, PDZD4, PERP, PF4, PFKP, PGRMC1, PHACTR2, PHB1, PHF5A, PHOX2B, PIK3R4, PIM1, PKM, PKP1, PKP2, PKP3, PLAAT3, PLAT, PLAU, PLCB2, PLD3, PLD6, PLK2, PLOD1, PLOD2, PLOD3, PLPP2, PLPP3, PMAIP1, PNMA8A, PNP, POP7, POTEC, POU3F2, POU3F3, PPIC, PPIF, PPL, PPP1R14A, PRDX4, PRDX6, PRICKLE1, PRKCD, PRKCSH, PROM1, PRRX2, PRSS35, PRSS8, PRTG, PSEN2, PSENEN, PSMA5, PTAR1, PTCH1, PTDSS1, PTGIS, PTPRF, PTPRN, PTPRN2, PTPRU, PTTG1IP, PWP1, PXDN, QNG1, QPCT, R3HDM4, RAB11FIP1, RAB17, RAB20, RAB31, RAI14, RAPGEF5, RASAL3, RB1, REEP5, RFLNB, RGMB, RGS5, RHBDD3, RIPK1, RNF114, RNF126, RNF128, RNF144B, RNF145, RPL22L1, RPN1, RPN2, RPS27L, RRBP1, RRP1B, RRP9, RSU1, RTN4RL2, RTP1, RUVBL1, RUVBL2, RWDD2B, RYBP, S100A10, S100A14, SAAL1, SAMD4A, SCAMP5, SCARB1, SCG3, SCIN, SCNN1G, SCRN1, SDC2, SDC4, SDR42E1, SEC11C, SEC14L5, SEC61A1, SELENOS, SELENOT, SEMA3F, SEMA6B, SEMG1, SERINC2, SERINC5, SERP1, SERPINB4, SERPINB9, SERPINE1, SERPINH1, SF3B5, SFMBT2, SFRP4, SGTA, SH2D3A, SHB, SIAH2, SIGMAR1, SIT1, SIX4, SKA3, SLC15A1, SLC15A3, SLC16A1, SLC16A10, SLC17A9, SLC19A3, SLC1A6, SLC20A1, SLC25A6, SLC27A4, SLC2A1, SLC2A8, SLC30A1, SLC30A3, SLC32A1, SLC34A2, SLC35B1, SLC35D3, SLC35F2, SLC37A1, SLC38A5, SLC39A14, SLC3A2, SLC43A3, SLC46A1, SLC4A11, SLC52A2, SLC5A6, SLC6A17, SLC7A1, SLC7A11, SLC7A2, SLC7A3, SLC7A5, SLC9A1, SLC9A8, SLCO2A1, SLCO4C1, SLIRP, SMIM10, SMIM13, SND1, SNX14, SOCS1, SOCS3, SORD, SOX1, SOX3, SPARC, SPART, SPATA13, SPATA31C2, SPATS2L, SPINK5, SPINT2, SPOCK3, SPP1, SPTLC2, SREBF1, SRM, SRPK1, SRSF7, SSR2, SSR3, ST14, ST8SIA1, STAC, STC1, STC2, STMN2, STMN3, STOM, SUB1, SULF2, SUPV3L1, SYT11, SYT13, SYT3, TBXT, TCERG1L, TCL1A, TCN2, TCOF1, TEAD4, TEK, TENT5B, TERF1, TFAP2B, TFRC, TIE1, TIMM23, TIMP2, TM9SF2, TMED2, TMED3, TMEM125, TMEM132C, TMEM14C, TMEM158, TMEM161A, TMEM184B, TMEM259, TMEM266, TMEM37, TMEM39A, TMEM98, TMSB10, TMTC1, TMTC3, TNC, TNFAIP6, TNFRSF12A, TNFRSF21, TNFRSF8, TNFSF9, TNNC1, TOMM5, TOP1MT, TP53I11, TPCN1, TPD52, TRAM1, TRAM2, TRAP1, TRIB1, TRIP10, TRMT61A, TRNP1, TSPAN2, TSPAN4, TSPAN9, TTC34, TTLL12, TTYH1, TTYH3, TUBA4A, TUBB4A, TUFT1, TXN, TYRO3, UBXN8, UCHL1, UGT3A2, UMPS, UNC5B, UNC5C, UPK3B, UQCRH, UTP14A, UTRN, UXS1, VASP, VAV1, VAV2, VSNL1, VWCE, WASL, WDR1, WDR18, WDR46, WDR5, WFDC2, WFS1, WIF1, WNT1, WNT10B, WNT3A, WNT8A, XBP1, YBX3, YPEL2, ZBTB11, ZDHHC7, ZDHHC9, ZEB1, ZFHX4, ZFP36L2, ZFP42, ZFY, ZIC1, ZIC3, ZMPSTE24, ZNF100, ZNF195, ZNF267, ZNF268, ZNF280B, ZNF304, ZNF317, ZNF331, ZNF33B, ZNF398, ZNF558, ZNF560, ZNF572, ZNF574, ZNF605, ZNF613, ZNF667, ZNF778, ZNF883, ZSCAN2, ZYX
